Gene lists read by software from the paper's tables and supplementary files (Rummagene). Names were converted to human gene symbols, whatever the organism studied; row order is not kept.

Genes (7): ATP5PF, F2, F3, F5, F7, F8, F9
Column: molecules-27-03085.nxml--Code; molecules-27-03085.nxml--SNEEDS
Caption: from APR-SNEDDS (F3, F4, F7, F8 and F9) and APR suspension are shown in **Table 5**  The correlation coefficients and kinetics of APR release from SNEDDS and suspensionK0F3F4F7F8F9Suspension

Paper: PMC9145325
